Paper: PMC8677978
Source: Rummagene, which extracts columns of genes from supplementary tables. Genes are given as human symbols even where the study used another organism, and not in the table's order.

Column: medi-100-e28237-s001.xlsx-Sheet1-Table_S1_26_Hypoxia-related_genes
Genes (25): SLC2A1, ANLN, HILPDA, COL4A6, ANGPTL4, SLC16A1, VEGFA, KRT17, ALDOA, SACK1B, FOSL1, CDKN3, LDHA, PGAM1, TPI1, SDC1, DCBLD1, P4HA1, PGK1, KCTD11, CA9, ENO1, BNC1, MRPS17, GNAI1

Column: medi-100-e28237-s002.xlsx-Sheet1-Table_S2_Analysis_of_correlations_between_risk_score_and_immune_checkpoints
Genes (5): CD274, HAVCR2, PDCD1LG2, LAG3, CTLA4

Column: medi-100-e28237-s002.xlsx-Sheet1-Unnamed_1
Genes (6): TIGIT, LAG3, CD274, HAVCR2, CTLA4, PDCD1LG2
